Source: Rummagene, which extracts columns of genes from supplementary tables. Genes are given as human symbols even where the study used another organism, and not in the table's order.

Genes (29): MAP4K4 IL13RA1 TRIM5 IL1R2 PCNX1 SAMSN1 PLAUR TLE3 EHD1 TNFRSF1A TMEM140 RHBDF2 CHMP5 SP110 IFNGR2 NCF1 SAMD9 MTF1 TRIM21 RIPK2 AZIN1 RIGI TXN HCK GK CSF2RB IVNS1ABP ETS2 TLR1
Column: 1752-0509-3-78.nxml--Gene_Symbol
Caption: Some of the predicted new member genes for these clusters are listed in Table **4**  Predicted genes for Cluster A and B form the "no evidence" groupETS2MTF1SAMSN1IVNS1ABPIFNGR2PLAURIL1R2AZIN1EHD1PCNXMAP4K4NCF1TXNRIPK2IFNGR2*GPR84**FCAR**GADD45B**TRIM5GKSP110TMEM140CHMP5RHBDF2SAMD9DDX58TLE3TRIM21CSF2RBHCKIL13RA1TLR1TNFRSF1ADDX5***HERC5***IFIT2***OASL***SNX10***ACSL4***

Paper: PMC2729748
